Paper: PMC6116274
Source: Rummagene, which extracts columns of genes from supplementary tables. Genes are given as human symbols even where the study used another organism, and not in the table's order.

Column: viruses-10-00440.nxml--Targets
Caption: in this process. HSV-1 latency is promoted by two cellular miRNAs, miR-101 and miR-138 (**Table 1**)  Cellular miRNAs with putative roles in herpesvirus infectionATP5BGRSF1ICPO (v)ARHGAP21Complement factor HArachidonic cascadeIRF1MALT1p300UL112 (v)Cdc25aEN2ZEB1, ZEB2DicerNR4A3TP53INP1SIAH1BLIMP1, XBP-1RTA (v)Pdcd4, PTENFAT4CXCR4ETS1, ETS2DLL4
Genes (14): EN2 DICER1 ARHGAP21 EP300 GRSF1 MALT1 CXCR4 SIAH1 IRF1 TP53INP1 NR4A3 FAT4 DLL4 ATP5F1B
